Paper: PMC11016064
Gene lists read by software from the paper's tables and supplementary files (Rummagene). Names were converted to human gene symbols, whatever the organism studied; row order is not kept.

Column: 41467_2024_47466_MOESM1_ESM.pdf-2-Shmt2
Genes (19): PLPBP, ALAS1, GOT1L1, GOT2, ACCSL, PYGM, KYAT1, SEPSECS, GPT2, AADAT, NFS1, GCAT, SGPL1, PYGL, GAD1, ACCS, PYGB, MOCOS, GOT1

Column: 41467_2024_47466_MOESM1_ESM.pdf-3-SRR
Genes (32): SHMT2, BCAT1, PHYKPL, GLDC, SPTLC2, KYNU, GPT, ETNPPL, ALAS2, GAD2, CSAD, DDC, PSAT1, ODC1, SHMT1, CBS, SPTLC3, KYAT3, SDS, CTH, AGXT2, SCLY, HDC, TAT, AGXT, GADL1, THNSL2, ABAT, BCAT2, SDSL, OAT, THNSL1

Column: 41467_2024_47466_MOESM1_ESM.pdf-19-Gene
Genes (20): ALDH6A1, ALDH3B1, GAPDH, ALDH18A1, ALDH1A3, ALDH2, GAPDHS, ALDH9A1, ALDH1B1, ALDH4A1, ALDH3A2, ALDH5A1, ALDH1L2, ALDH7A1, ALDH1A2, ALDH3A1, ALDH1L1, ALDH8A1, ALDH1A1, ALDH3B2

Column: 41467_2024_47466_MOESM1_ESM.pdf-41-Got1
Genes (6): SDSL, GOT1, KYAT3, PYGM, KYNU, PYGL
